Paper: PMC13602250
Source: Rummagene, which extracts columns of genes from supplementary tables. Genes are given as human symbols even where the study used another organism, and not in the table's order.

Column: v1.xml-Table_1-Host_interactor
Genes (7): CDK4 E2F1 GOT1 GSK3A HNF4A MAPK3 STAT3

Column: mmc6.xlsx-ENCODE_and_ChEA-TFs
Genes (62): AR ATF2 BHLHE40 BRCA1 CEBPB CEBPD CHD1 CREB1 CTCF E2F1 E2F6 EGR1 ELF1 ERG ESR1 ETS1 FOS GABPA GATA2 HDAC2 HNF4A IRF3 KLF4 MAX MYC MYOD1 NELFE NFE2L2 NFIC NFYA NFYB PBX3 PML POU5F1 PPARD PPARG RAD21 RCOR1 RELA RFX5 SALL4 SIN3A SIX5 SMC3 SOX2 SP1 SP2 SPI1 STAT3 STAT5A SUZ12 TAF1 TAF7 TCF3 TCF7L2 TP63 TRIM28 UBTF USF2 ZBTB7A ZMIZ1 ZNF384

Column: mmc6.xlsx-TRANSFAC_and_JASPAR_PWMs-TFs
Genes (38): ARID3A CACYBP CPEB1 E2F1 EGR1 FOS FOXA2 HIF1A HMGA1 IKZF1 IRF2 JUN JUND MYC MYOD1 MYOG NFKB1 NFYA NFYB NR3C1 NR5A1 NR5A2 POU1F1 POU2F1 POU2F2 RBPJ REL SMAD4 SP1 SP3 SREBF1 SRF STAT5B TBP TEAD2 TFAP2A USF1 YY1

Column: mmc6.xlsx-TRUUST-TFs
Genes (7): EP300 MLXIPL SP1 SREBF1 USF1 USF2 XBP1

Column: mmc8.xlsx-Sheet1-Protein_Name
Genes (7): ACAA2 AK3 FASN MMAA PKM SLC25A1 SLCO2A1

Column: mmc9.xlsx-Rv1970_KD-Protein_Name
Genes (6): ACAA2 AK3 MMAA PKM SLC25A1 SLCO2A1

Column: mmc9.xlsx-Rv2234_KD-Protein_Name
Genes (6): ACAA2 FASN MMAA PKM SLC25A1 SLCO2A1
